Paper: PMC13619908
Source: Rummagene, which extracts columns of genes from supplementary tables. Genes are given as human symbols even where the study used another organism, and not in the table's order.

Column: v1.xml-TABLE_1-Regulators
Genes (10): FTO, HNRNPA2B1, HNRNPC, IGF2BP3, METTL14, METTL16, METTL3, RBM15, YTHDF2, ZC3H13

Column: v1.xml-TABLE_1-Targets
Genes (11): ACSL5, FGFR4, GPX4, HMGB1, LCN2, OTUB1, PTN, SLC7A11, SREBF1, STEAP3, TFRC
